Paper: PMC2413013
Gene lists read by software from the paper's tables and supplementary files (Rummagene). Names were converted to human gene symbols, whatever the organism studied; row order is not kept.

Column: pgen.1000100.s006.xls-All_sites-Gene_ID; pgen.1000100.s006.xls-Grouped_table-Gene_ID
Caption: (26%) of the 61 genes contained neither ESR1 nor AR in the investigated regions. **Table S3**  Prediction of conserved estrogen and androgen cis- response elements in the conserved sexually dimorphic genes.(0.11 MB XLS)  Click here for additional data file
Genes (44): DPP4, ARPP21, UNC80, ARFGEF1, VPS36, NTRK2, NDFIP2, GPR158, ELOVL4, SPTBN5, HAPSTR1, KMT2C, MAP1A, MBNL2, SCFD1, ULK2, RIF1, SCAMP1, PRKACB, SLC38A2, CREBZF, LRRC49, RABEP1, HECTD1, LDAH, LRPPRC, DCAF6, CCNC, CEP68, KDM3A, NKIRAS1, CNTN5, KDM1B, DNM3, GPR83, BLTP1, TSC22D1, ERMN, PRPS2, COL12A1, CAND1, PLCB4, IGIP, BMI1

Column: pgen.1000100.s006.xls-61_genes_in_alignment-Gene_ID
Genes (60): DCUN1D1, MBNL2, ARPP21, KDM3A, BMI1, HAPSTR1, DNM3, NKIRAS1, UNC13B, HNRNPA3, SPTBN5, MOB4, NFE2L3, ZNF425, CHMP4B, DCAF6, PLCB4, SLC6A1, SCFD1, RIF1, TAF5L, AMD1, ERMN, ELOVL4, RGPD5, IGIP, CEP68, LDAH, TSC22D1, GPR158, NDFIP2, PRKACB, SCAMP1, GPR83, CCNC, CAND1, PIK3CB, SLC38A2, ULK2, PRPS2, BEND6, COL12A1, ERBB4, UNC80, NCS1, CREBZF, KDM1B, MAP1A, DPP4, KMT2C, NTRK2, RABEP1, VPS36, EPHX1, LRPPRC, LRRC49, HECTD1, CNTN5, ARFGEF1, BLTP1

Column: pgen.1000100.s004.xls-Human-Unnamed_2
Caption: each species were ranked according to the size and reproducibility of the expression difference (**Table S1**)  Single species analysis. Genes with sexually dimorphic expression.(0.63 MB XLS)  Click here for additional data file
Genes (893): SERINC3, HS6ST2, S1PR5, FBXO45, SUCLG1, SCG2, PRKD3, ITPK1, NAE1, MAL, INA, AASDHPPT, MAMDC2, KCNMB4, ROR2, RPS25, GTF2H3, CEP41, G6PC3, HAGH, NAP1L5, HIKESHI, CELF4, KIAA0513, NUP214, DPT, COPRS, STMN3, LDHB, SPRYD3, EHD3, RPL3L, TRAPPC2B, FIS1, COMMD6, EIPR1, FBXO2, GPT, TIAM2, MYO5A, LCN2, NACA, ELAVL4, POLR2I, NAPB, SPTAN1, FCGR1A, NOSIP, REEP5, UBE2E3, UBE2D2, SOD1, MRPL27, MRPS6, PRMT2, SDHB, HSBP1, CHCHD1, MKRN1, SPCS1, CMIP, USP24, RPS8, TMEM254, MDH2, ARL4C, TPI1, NRXN1, CIRBP, UGT8, PSMC2, KIFBP, CTSV, PYCR2, IDH1, PPP1R17, HNRNPR, MAP1LC3B, LGI2, CCNDBP1, FA2H, MEGF9, WDR47, TUBB4B, ATP5IF1, BCL11A, MAP2K1, NSG2, IFITM2, CCS, NOP56, NDEL1, RPS27A, PMP22, BAALC, TAF10, CPLX2, ARPC5L, ZBTB39, MTCH1, HENMT1, MRPS34, PTGES, FBXL3, CALM1, PER3, CCT5, MYOM2, YIPF6, RAB6B, USP48, NEFL, SNU13, PRPSAP2, PIK3CB, SEPTIN8, NDUFS5, RPS7, HBG1, NUCB1, ATP6V1G1, CCNI, NBEA, MGST3, MYO7A, RAC1, OXCT1, SERPINC1, EPC2, PRAF2, ATP5F1D, SNRPE, PSTPIP1, ARHGEF9, APLP1, EXOSC7, UBN1, RTL8C, MRPL11, C1orf115, CKB, UXT, DNM3, RPL22, RSRP1, HS3ST1, HPF1, RC3H2, MTPN, ZNF813, ARHGEF4, NECAP1, TSPAN7, PRPH2, RPS21, GGCT, FGFR1OP2, CASP7, HYPK, HNRNPM, RPL29, LDAH, ASNS, NBPF10, ANAPC5, CFAP36, LARP6, SEC23A, NFASC, MRPL21, TCEAL4, SHB, RPL36AL, RAB22A, DHRS7, RBX1, SET, STAT1, ILK, RAB7A, GMIP, PPIL1, RBM45, AP1M2, ARID4A, SUMO1, IGFBP4, SYT13, PSMA3, SLC6A1, ARL3, GALNT1, ATP5MJ, NDFIP2, MED26, ARHGEF7, BHLHE40, GPR83, F11R, ZNRF1, CCDC71, NADK, ELOVL1, ILF3, ID2, BLTP1, COPS5, ZNF345, MAP1A, NDUFAB1, SERPINB7, CHCHD6, NEFH, SNRPD1, DNAJB9, GABRA1, CCN5, GSTO1, RPL35, GNAS, GABRA2, KLHL32, ZNF44, RPL6, VCP, LGALS1, BCL2L11, TIMM10B, RAN, ADA, PSMA7, ATF4, NCKIPSD, AMD1, CRYAB, ATXN10, NECTIN3, BLOC1S2, ADAM9, HLA-G, TNFSF13, ST13, IARS1, B3GAT2, IARS2, EED, CHD9, ZDHHC3, BTF3, FSCN1, CRYM, GAD2, RPL9, CBX1, ZKSCAN7, PWP1, SMIM43, TBP, RTRAF, ACTR1A, MRPL57, PPP1R1A, DDT, NDUFV3, LRRC49, DDX3Y, SEC24C, TGM3, MICAL2, H2AZ1, NDUFA11, KBTBD2, SULT4A1, RPL35A, GLRX3, BNIP3L, PPP2R2B, PSMD8, AOC2, PGRMC2, RPH3A, EPHX1, CCL22, ATP5PB, KIF5C, SERP2, NKIRAS1, MPDZ, RTN2, BEX3, FBXO9, ZNF658, BPTF, TFIP11, IFI27L2, ROCK1, HLA-DOA, MRPS21, COQ4, ELL, CAND1, CHCHD2, TPR, UQCR11, FGF12, REEP2, PAFAH1B1, VDAC2, PSMB2, BOLA3, YWHAZ, CX3CL1, ERBB4, UFC1, KHDRBS3, NGEF, PRR5, HSD17B2, FBXO28, NUF2, GGA1, ADGRB1, NELFE, TUSC3, ARPC1B, APBA3, AZIN1, BNIPL, MED31, ARPP21, EWSR1, CPNE1, POLR2E, NDUFAF4, NPAS3, YWHAQ, CD83, TSFM, ERICH3, MAGED2, CALM2, CISD1, LTA, LRPPRC, PRSS8, SLC4A1AP, SDHC, SULT2A1, HSPA8, MYEOV, LDAF1, SEC22B, PHB1, AHCY, SCCPDH, RBFOX1, STMN2, BLVRA, TMEM70, CSNK2B, PCP4, MTX3, MAPK8IP1, CDKN1B, CHMP2A, SMYD2, ATP6V1E1, BMP2, DAAM1, PIP4K2A, HSPA4, CZIB, HOXB7, CAMKK2, WASF2, OSBPL1A, ATG9A, HSP90AB1, SASH1, FBXO3, FDX1, MRPL13, CACYBP, SC5D, HS3ST4, DNM1L, PRKACB, PRKCZ, CYB561, TTBK1, NCAM1, NECAB1, JAKMIP1, VAMP1, CNRIP1, CFDP1, IFT25, STMN4, CUEDC2, NDUFC2, HRAS, NME1, TRAP1, ARFRP1, ACTB, UBE2D1, RALB, MRPL36, MSMB, RABEP1, DAPK1, YWHAH, AMPD2, PPP2R5A, BACE1, GNG3, PARK7, PRKAR1A, RNF145, ARHGAP32, ROMO1, PGD, CAMTA1, KDM1B, ZNF800, AP2S1, RNF181, BMERB1, MCTS1, RABGAP1, PITHD1, RBFOX2, SLC30A9, ATP6V1B2, HNRNPA3, RNF130, ENO2, B4GALT7, SPARCL1, CTPS1, GAD1, PTPRS, UCHL1, C1orf216, COA6, SRP14, APOO, ADGRL2, ASPHD2, HS3ST2, CNOT1, EIF3H, BRD8, MRPL48, UBB, FNBP1L, NEFM, DCAF7, COX5B, RASGRP3, RBIS, MAN2A2, PSMD14, LPGAT1, AREL1, STMN1, HDHD2, ASH2L, OLFM1, PRDX5, COL9A2, INO80E, NR2F6, SLC1A1, TMEM125, LIPE, NSF, RPL5, VAV2, SLC25A26, TTC19, CBX5, NUP43, OMG, CD99L2, RPL41, TAGLN3, NUTF2, PDHX, DNER, EIF1B, BCL2L1, BEX1, SSBP1, NDUFA6, SLC38A2, CASQ1, CNTNAP4, KRT18, EEF1E1, RAB2A, LCMT1, PRKRIP1, CYB5R2, UNC93B1, EIF4A2, ATOX1, UQCR10, MRPL55, DMAC1, ZIC2, CHMP4B, HSPBP1, GRINA, SLC22A17, EDIL3, SIK2, CFAP20, PPDPF, LIG4, ATP13A1, AKR1B1, STK24, APEX1, DPP10, CD37, UGP2, EIF5, TNP1, ACYP2, RASGRF2, PTPRJ, STXBP1, SMAP2, ENC1, SLC10A7, TAF4, KCNK1, SYNGR3, CCT6A, DDX51, UQCRC2, SPOUT1, NDUFC1, MLLT1, ATP5F1C, LY6G6C, HSPB3, PTTG1, PPM1H, RHCE, COX6B1, TUBA1A, NDUFB3, FAR2, ENDOD1, RABGGTB, SLC39A2, UROD, ATP5PO, RPL7A, EIF1AY, GAMT, SLC25A5, DNAJA1, MPC2, FAN1, CCK, CDIPT, NDUFB1, GDE1, COX7A2, SLPI, LMO3, BSCL2, ARF1, CDKN1C, PSMB1, UBAP2, MPHOSPH10, DNAJC6, POLR2L, MORF4L2, BASP1, MADD, SERF2, PNO1, NUP42, RPS4Y1, SALL2, CALCB, VPS26A, DPF3, PSMC4, NDUFB4, HMGB1, COX7B, RETREG2, P2RX1, L3MBTL4, TCEAL3, COX7B2, USP31, HACD3, ZNF410, CLASP2, GLYR1, H3-3A, S100A7, TIPIN, MALSU1, RCC1, GPX1, GLO1, LYZL4, PHC3, MTCL3, ATP5PD, TXNL1, NUFIP1, ZNF85, CA11, FHL1, TIMP2, HABP4, SNCB, IER2, ALDOA, INSIG2, CDK9, TPPP, SKIC8, YBX3, OCIAD2, ATP6V1C1, LCOR, RAB33A, ABHD16A, TMEM59, STK39, RIF1, TMEM144, TIMM17A, HPRT1, EBNA1BP2, CCDC25, CRP, ABHD5, MOB4, COX16, SSR2, CKMT1A, WASHC5, TIMM8B, YLPM1, CTSC, MTMR2, PSMA1, INHBA, RPL34, CLSTN1, PSMA6, ATP5MC3, VPS35, TRIM26, MGAT3, PTS, MAP1B, ACACA, RGMB, BAIAP2, USE1, WRNIP1, MMP17, HOXB6, SUSD1, CCDC68, C1R, MRPL33, CCT3, PEX19, GNA11, SNX14, YWHAG, RAP1GDS1, KLF9, SYN2, TMEM59L, DCTN2, TOLLIP, GABBR1, RARA, ANXA6, ATP2B2, NTRK2, DCLK1, TTR, COX17, ELOVL4, ATP6V1H, RPL31, TTC7B, PPP1R3F, FAIM2, LRRC41, ARVCF, OPN3, MAPK1IP1L, RABAC1, ANKRD40, GHITM, TSPYL2, RHOBTB3, MLLT11, COPS6, HAL, CLTC, AARSD1, ABI2, TSPAN13, CAPZB, ETV6, CEP135, MBNL2, COX6C, RPS12, FIG4, PSMC5, GRHPR, TBC1D7, AMPH, FOLH1, ASIP, RBM10, SRGAP2C, RAP1GAP2, JAM3, SYP, RPS9, CAPNS1, MFSD12, POLDIP3, EPN1, COX8A, GNG2, PSMA2, ACYP1, PVALB, TBC1D9, PTPN3, RTN4, TTPAL, KGD4, RASSF2, PRPF40A, RAB5IF, SLC25A4, SEZ6L2, CSAD, NFU1, RPS15, SORL1, GLS, NPY, RAB3A, UBE2G2, RYR2, MALL, PDCD5, COX7C, PHACTR2, TMEM258, SEMA3C, YWHAE, DYNC1I1, SLITRK5, PEX16, ZFAT, RTN1, SNUPN, FKBP4, ATP6V1F, GAL3ST1, SYNPO, LDOC1, NLK, POMGNT2, ELOB, SLC35G2, RAB6A, MMGT1, ZSWIM7, RAPGEF2, CREG1, CUL2, UQCRB, CHD2, SERPINF2, TMSB4X, RGS5, CTNNA2, TBCD, PSMC3, IDH3B, ANK2, BEX5, ZNF207, DDX24, ZNF425, PSMB4, UQCRC1, EIF3K, TAC1, GPATCH4, GPR158, PJA1, NCKAP1, HMGCL, DDX25, NPTX2, DHPS, CMBL, ATP5MGL, ATP5MF, PLCXD1, C18orf32, MDH1, FAU, XRCC6, VPS36, NCS1, KBTBD11, KDM5D, COBL, CCT8, DBNDD2, ATP5F1E, FUBP1, DHX16, TM2D1, EIF4H, DUSP12, SYT4, DNAJC8, SACK1A, DDX1, ARPC3, NAA38, TIMMDC1, TAMM41, VTI1B, AGPS, GRK6, PRICKLE4, LOC728392, GRIN2A, YARS1, CD320, OLFML3, EI24, HECTD1, ATRN, ATP5ME, GRIN3A, CYBC1, SLC35A5, COPS3, GABARAPL2, FGF5, MRPL54, MKKS, SCAMP5, COX7A1, GLRX5, CCDC47, RPL22L1, ULK2, PSMD3, MAG, PPM1E, NDUFA3, RCAN2, CBX7, ABHD14A, NDUFA13, IMMT, TCEAL2, GABBR2, SLC25A6, NDUFB11, EDN2, VDAC1, VAPB

Column: pgen.1000100.s004.xls-Macaca-Unnamed_2
Genes (343): CAPNS1, LSM12, PPA2, FAIM2, KDM7A, PPP2R1A, TRIM3, S100A10, TPPP, NCALD, PEBP1, CNIH2, FUT9, MOB4, ENPP4, VAMP2, AP2S1, CC2D1A, KCNAB1, ZNF169, SLC12A4, KAT6A, GRIA2, DPP6, SATB2, CLSTN2, TSPYL2, NAP1L4, KANK1, FUT1, CCDC82, TRAPPC2L, TOLLIP, CKMT2, ZBTB4, PLPP3, FAF2, PID1, MTF1, FADS2, ASTN1, QTMAN, HYOU1, RNPC3, HLA-G, ITGB3BP, ELAC2, PDK4, PHLDB2, HLA-F, TMEM151B, SORL1, PGRMC1, EIF5A2, JPT1, WDR33, XPO7, STAT3, PFN1, NIT2, HM13, SF1, TP53BP1, UQCC1, JAK1, IDS, POLR2G, GOLGA4, SMARCA2, NRIP3, CNRIP1, GPR155, MTHFD1, MEF2C, CDC34, AHCTF1, GNAO1, RGS5, SLC6A1, BSG, FKBP1A, GLOD4, GPX1, KCTD18, SLC44A2, MICOS13, HNRNPR, PDE4DIP, CCDC88A, MLLT10, CORO1A, STK32C, NRGN, GPR153, DDIT4, SMG7, PPP2R2C, CCDC66, WLS, COTL1, RAB5C, FLT1, PYGM, MYG1, BAZ1B, LGMN, ARHGEF7, HPCA, TUBA3D, GASK1B, OTUB1, TUBE1, CEP290, ROCK2, FOXK2, ARF3, PON3, TUBB6, SSBP3, SSX2IP, FHIP2B, IFT22, ENO1, NTRK2, MAP1A, PSAP, C2CD5, BLCAP, APLP2, CPLX2, NUP214, MAPK8IP1, FBXW11, PPME1, RAB3A, CAMSAP1, PGD, RPSA, BAZ2B, CD200, ACTR1A, CPNE6, CADM3, MAP7D2, EIF1AY, MAP1B, STK24, SNRPB, CBX6, TLE4, THSD7A, NSD1, CNIH1, EIF4A1, APP, RAB6B, CFL2, ALDOB, CDK5, CYRIA, ZFR, PRMT2, CAVIN1, PA2G4, PYROXD1, NFIX, EPS8L1, FKBP8, EMP3, IL27, DGKH, SYT5, ALDOA, SCAMP1, STXBP1, OLFM1, FLOT1, PI4KB, STX1B, ZRANB2, FAP, VIPAS39, AKAP9, FER1L5, HMG20B, UNC5A, ERAL1, DDX3Y, PBX3, CCDC181, TGOLN2, OAZ2, SNRNP200, ANKRD11, CLSTN1, RPL10, RAB4B, ERMN, SCD, BLTP2, ATXN7, SIRPA, LCMT1, RTKN, RPS6KA1, PRKCA, HNRNPU, RGS4, DEAF1, DDA1, RXRA, C1orf21, VPS35, C1QC, TUBB2B, P4HB, RBM25, UNC13B, HERC2, DAZAP1, NCS1, EPHX1, ADGRG6, MAPRE3, ATRNL1, RAC2, SERPING1, EBF3, NDFIP2, GNPDA1, PAK1, CRIP2, ARF1, NECTIN2, CKAP4, ANKH, CDC37, DENND5A, DUSP3, TMEM106C, CD99L2, AGAP3, CALML3, MAN1A2, ANKRD46, RPL10L, ALS2, SH3BP5, MRPS9, SFPQ, UBE2Z, MTPN, PGLS, VPS39, NRXN1, SLC14A1, FAM163B, RWDD3, MED27, ZFC3H1, ALKBH5, SV2B, RTN3, KIF1A, CLDND1, HMGN2, YLPM1, AQP4, ARFGAP3, UBQLN1, CYP4F8, EIF4G1, TMEM8B, TARS3, RAB11FIP2, ERI3, ABCA5, STC2, PRKAR1B, ANKLE2, APC, CIB2, TP53INP2, MRAS, GABARAP, ERCC2, CLK4, DLGAP4, ARPC4, HNRNPH1, MIB1, TIMELESS, RAB14, PMVK, PPP1CA, B3GAT1, HLA-DRB1, ZNF638, RAB3C, ZNF592, EHD3, MTURN, CNTNAP2, ABCB8, KCNS1, CS, POLR2D, BCAN, WASL, PRPF8, RNF6, ITPR2, DIPK2A, ARL2, CLIP3, DPP4, PRPS2, EIF3F, JPH3, BCAS3, PTPN9, SERBP1, STOML1, PTTG1IP, MOSMO, ZNF451, TSPAN5, DYNC1LI2, ZMYND8, CELF4, CRYM, SH3BGRL3, ABCC8, GLUL, STK25, SYT17, GABPA, KDM1B, TXN2, SLC25A40, CTBP1, GRB2, PLEKHB1
